Gene lists read by software from the paper's tables and supplementary files (Rummagene). Names were converted to human gene symbols, whatever the organism studied; row order is not kept.

Genes (7): CD19, CD22, CD38, CD40, CR2, TNFRSF13C, TNFRSF17
Column: v1.xml-Table_1-Target_antigen

Paper: PMC13505633
